Paper: PMC7810977
Source: Rummagene, which extracts columns of genes from supplementary tables. Genes are given as human symbols even where the study used another organism, and not in the table's order.

Column: 41598_2021_81240_MOESM1_ESM.docx-1-Female_ID
Caption: (Fig. 1A) resulted in 34 families and 523 juveniles that reached metamorphosis (Supplementary Table **S1**)  Supplementary Information
Genes (7): ATP5PF F2 F3 F5 F7 F8 F9
